Paper: PMC11496521
Gene lists read by software from the paper's tables and supplementary files (Rummagene). Names were converted to human gene symbols, whatever the organism studied; row order is not kept.

Column: 41598_2024_Article_75779.nxml-Table_1-Participant; 41598_2024_Article_75779.nxml-Table_4-Participant
Genes (6): EXOSC9, EXOSC8, EXOSC2, EXOSC1, EXOSC6, EXOSC10

Column: 41598_2024_Article_75779.nxml-Table_2-Participant
Genes (3): EXOSC10, EXOSC2, EXOSC9
